Gene lists read by software from the paper's tables and supplementary files (Rummagene). Names were converted to human gene symbols, whatever the organism studied; row order is not kept.

Genes (18): TWNK ATXN10 SPTBN2 TMEM240 KCND3 ITPR1 ATXN7 ATXN3 ATN1 PNPT1 PDYN TBP PRKCG TTBK2 PPP2R2B KCNC3 ATXN1 CACNA1A
Column: v1.xml-TABLE_1-SCAClass

Genes (11): ATXN1 CACNA1A SPTBN2 ATXN7 TWNK ATXN10 ATXN3 KCNC3 PRKCG PPP2R2B TBP
Column: v1.xml-TABLE_3-Unnamed_0

Genes (10): ATXN1 SPTBN2 ATXN10 ATXN7 TBP ATXN3 TWNK PRKCG CACNA1A KCNC3
Column: v1.xml-TABLE_4-Genetic_test

Paper: PMC3138714
